Source: Rummagene, which extracts columns of genes from supplementary tables. Genes are given as human symbols even where the study used another organism, and not in the table's order.

Genes (12): VAPB, APP, PARK7, HSPA9, ATAD3A, MFN2, RYR2, MCU, PINK1, PACS2, EIF2AK3, PML
Column: v1.xml-Table_1-Protein

Paper: PMC13568655
